Paper: PMC4965744
Gene lists read by software from the paper's tables and supplementary files (Rummagene). Names were converted to human gene symbols, whatever the organism studied; row order is not kept.

Column: srep30676.nxml--Amplicon
Caption: reference loci for accurate normalization of the RT-qPCR data. Primer sequences are listed in **Table 1**  Primer sequences usedIP3RSERCA2RYR1RYR2RYR318S ribosomal RNAB2MRPL13A
Genes (6): B2M, ATP2A2, RPL13A, RYR3, RYR2, RYR1
